Source: Rummagene, which extracts columns of genes from supplementary tables. Genes are given as human symbols even where the study used another organism, and not in the table's order.

Genes (348): INSIG1, KIF16B, TACC1, ABI3, LDLRAD4, PSMC2, DCTN4, ACSL5, TNFRSF1A, IL18BP, ORMDL2, DUSP2, NAAA, PSMA4, GTF3C6, GM2A, C1orf162, CRELD2, C1orf54, RING1, SH3BP5, FCGRT, C17orf107, PSMB6, CCL3, SLC2A3, CD59, NME1, UNC93B1, GPX3, ARL8B, BCKDK, COXFA4, CANX, SPN, BAG6, ARHGDIB, PSMD8, DNASE1L3, CTSS, TMEM106A, LRRK2, AKT1S1, VMP1, PSAP, BID, SNRPF, ITSN2, LMAN2, SNAP23, TNFRSF18, NINJ1, ACAT2, ARMCX3, GNA15, TMEM147, RGCC, PPIB, LIPA, CD52, HLA-DRA, NDUFC2, TP53I13, EIF5A, TFEC, GRIPAP1, ATP6V1F, GNB4, UQCC2, KDELR2, HCST, ENTPD1, OAZ1, ISG15, UBE2N, CYBA, PRDX4, CD1C, CTSB, ACER3, RASGEF1B, LAT2, SLC16A3, CLN3, TCTN3, UQCRC1, EVI2A, COMMD4, CARD19, PTPRE, CD1A, RHOQ, SPAG9, STT3A, MTCH2, SEL1L, CYBB, LTB, PDE4A, MIF, WARS1, C1QB, PSMB3, PLP2, FLII, PTGER4, CORO1A, ITGB2, CBFA2T3, TMEM14A, DOCK2, XBP1, CCT5, RP2, PSMD11, PARVG, MLF2, SUN2, NCF2, HLA-DQB1, BAZ1A, PKM, VAV3, SAMD9, BAK1, HLA-DMA, AXL, PTTG1IP, HK1, CD81, HSP90B1, LY86, RPN1, FKBP2, TPMT, ANXA5, MAFG, ICAM3, CHMP2A, RRP15, AP3S1, ATF5, TACSTD2, ILF3, GNL3, VARS1, S100A11, BAG1, STAT1, ADA2, POMP, GRN, FUOM, CLEC7A, PHLDA1, PHACTR1, PLEKHB2, PRDX5, SIGLEC10, FAM110A, CREB5, ATP6V0B, CD68, PIK3R5, MAZ, FTL, SELL, CD151, ARPC1B, PSMD7, HAVCR2, PSMD3, TRPV2, LRRC59, TGFB1, EPB41, KIAA0232, ZNF655, MANF, MAT2A, TUBA4A, CYTH4, MRPL47, PARM1, ZNF706, ATP6V0D1, NAGA, MCOLN1, COXFA4L3, HNRNPA3, VASH1, GPR35, FBRS, SERPING1, UCHL3, VASP, WDR46, DTNBP1, CPVL, GSS, NDEL1, RAB31, PDIA6, SLC25A44, POLD2, PGK1, GNL1, CDV3, SULT1A1, CD63, SERPINB8, ATP6V1B2, EIF4G3, PSMB1, OSTC, ARFGAP3, RPE, STARD3NL, EPB41L2, SLA, CD58, TMUB1, ATP6V1A, SCARF1, RAB7B, MDFIC, CD48, MCOLN2, OSBPL11, DRAP1, CD47, TIMP1, CD53, ATG3, DCXR, MYOF, ENPP2, ST3GAL4, LARP4B, PSMA6, CENPW, CASS4, RAB7A, MSN, AIF1, GALNT7, RAB20, ITGAL, NUDT14, EZR, APOBR, SYNE3, CST3, TIMM17A, ROGDI, MPEG1, POLE4, IFI44L, GPCPD1, CCDC107, PHLDA2, EPB41L3, TOR2A, HLA-DQA2, LPXN, MS4A6A, NANS, RAB32, SLAMF7, CNN2, GUK1, YTHDF3, IRF8, HES4, ATP11A, ZNF331, EEA1, ANXA2, PDIA3, TPP1, GPAA1, ZMIZ1, ARHGAP5, SERPINB1, CYB5R3, TGFBI, YBX1, PICALM, SPTY2D1, AP1B1, SEC11C, CYSLTR1, NDUFA13, CALR, S100A4, HLA-DPA1, SERPINB9, SNX8, HNRNPR, NCOR2, SFT2D2, USP32, FNIP2, HLA-DOA, MYDGF, OTUD4, PRMT9, LILRB4, CLEC9A, HLA-DQA1, SEC13, MYD88, SPNS1, RUNX3, QSOX1, C1GALT1C1, PAK1, NDUFA8, ARID5A, DENND1B, HPRT1, PDLIM7, ISG20L2, DNAJB11, ANPEP, PSMC1, TFDP1, LAGE3, PSMA7, RAB5A, GNPTG, KLHL5, TET2, DENND4A, HLA-DRB1, MED12, OSBPL3, PPT1, FUCA1, AKR1A1, FAM3C, SCIMP, LARP1B, EMP3, SPCS3, UBE2J1, CCSER1, RPS11
Column: KONI_A_2294564_SM0561.xlsx-Table_top_neg_correlated_genes-Unnamed_0; KONI_A_2294564_SM0561.xlsx-Hoja1-Unnamed_0
Caption: Suppl Table 2.xlsx  Click here for additional data file

Genes (444): OARD1, ZMAT3, APPL1, L3MBTL4, PMPCB, TNFRSF11B, DCAF6, KLF5, TMEM14C, MRPS11, DEPP1, ERGIC2, COBLL1, SELENOS, EIF4A2, AATF, SH3PXD2A, ZFAND5, ZEB1, WTAP, SMIM20, WWC2, XTBD1, VIPAS39, SLC25A36, CXCR4, CLCC1, CERS6, TXNDC11, CREBRF, NUMA1, TPST1, TBCEL, ZNF677, MBTPS2, NSMCE4A, CCDC66, CDKN2A, MRPS27, ZNF277, CYBRD1, C12orf57, ARGLU1, COQ8A, TREML1, POLI, ZC3H6, L3MBTL3, GGPS1, AZIN1, MBNL2, EIF2D, EYA4, UVRAG, HOPX, FOXO3, NCBP2, SIAH1, TSC22D3, BIRC3, FIP1L1, MERTK, AOC1, NFE2L1, CSNK1G3, SFT2D1, BRD8, NEK3, RPL10, CCDC81, DZIP3, RCL1, EIF1B, IL7R, SMARCA2, SPOP, ZBED3, NUDT8, ZSCAN2, TSHZ1, SYNJ2BP, ARRB2, EEF2, EID1, ZNF652, CDC40, TTC5, MDM2, DUSP22, TMEM87B, ABCC4, FAAP24, ZFAND1, TCF7, FBXO30, SOCS1, ARID4A, FANCL, FAM53B, ARL14EP, ALKBH7, SLC16A9, H6PD, PECAM1, SIL1, EOLA1, FBXO21, MTSS1, DALRD3, PLK2, JUN, HINT1, IMMP2L, RNF114, CNN3, MPZL1, EIF3E, PPP3R1, CASP6, TSC22D1, CLEC16A, KIAA0513, DNAJC15, ARID1B, H2AJ, TBC1D9, PLA2G4C, SF3B2, MED21, FAM13A, IRF3, LRCH3, POLD1, SAMD8, PCBD2, INTS3, GCSAM, MED28, MTRFR, CCDC14, SF3A1, SPSB3, RNF216, SESN1, SLC1A2, SWI5, MKRN1, ARRDC3, TTC17, IL15, NT5DC1, NRM, MRPL37, DCK, PMAIP1, TDP2, SRGAP2B, TMEM60, UPK3A, P2RY8, BMP2K, PLEKHA1, LETMD1, AUH, JAK1, RCSD1, NME3, ABCG1, ZNF92, AHCYL2, FBXL20, GRSF1, GOLGA8B, INPP5K, ADAT1, RNASEH2B, DNAJC4, CLEC4G, ACTA2, MBOAT2, PNRC1, BICDL1, ZBTB38, RPL36AL, BZW1, PBXIP1, TTC9C, SCAF4, COL9A2, HMGN3, MED4, KPNB1, ZMYM1, TIGD2, ZNF226, SORL1, LUZP1, TFCP2, RPS28, ZFYVE19, ALOX15B, ITPRID2, HLX, ATRX, COMMD2, MAGEF1, ANTXR2, PPM1K, HMGN2, ATF4, ST3GAL6, RPL35A, COX7A2L, PSEN2, CDKN2B, ATP11C, MDK, PIAS1, FAM117A, TGIF1, DCAKD, GPX4, BBLN, REXO4, SLC35E3, UBD, TMEM131L, SMOC1, SCAI, TMEM140, ZCCHC7, SF3A3, ANAPC10, PTGR3, RASGRF1, GLT8D1, MALSU1, NCKAP1L, SELPLG, FLT3, EPHX2, DLGAP2, PDCD1LG2, TMPO, LPIN2, EPS15, SLC30A1, PCNA, MRPS33, PKD2, APOBEC3H, POGLUT1, TMEM268, PTMA, RAB9A, GCC2, RNF141, ANKRD12, IGFBP4, HEXIM2, TRAF6, GOLGB1, G2E3, SLC27A3, CEBPA, TSTD1, CEP120, LYST, RNF150, LYPD3, SNAPC3, TCAF1, APOC1, PRAME, STARD7, ANKRD33B, SLC9A9, SFR1, TMEM254, JADE3, ARPP19, HSPA2, SLC66A3, REST, ORC3, ANKRD10, TMEM18, CLASRP, JMY, IRS2, ARHGEF7, TRIM56, PSD3, RGS1, DTWD2, NCCRP1, ICAM4, IRF2, TMEM150C, RPL36, FSTL1, NSMCE1, RAB13, SYT11, PITPNC1, TSR2, ADTRP, RPL41, SRPK1, PAQR7, SUPT3H, ACTR3C, ZNF684, MIS18BP1, DDB2, RSL1D1, BAZ2B, ARHGEF3, KIAA1191, RHOC, AMFR, RYK, FER, SOX4, CDK18, WBP11, GSTP1, RPS27, TMEM176A, LMCD1, VTN, RPA2, SENP1, LTBP4, ENOX1, LRRK1, HES6, LYRM9, RRAS, DEXI, DCP2, KLF6, SRD5A1, NPR1, NGFR, RFWD3, REPIN1, PFDN4, PAAF1, ITIH1, ACOT13, SCN11A, TCF4, YPEL2, TIMMDC1, TANGO2, VMA21, TUBB2B, ZC3H7A, USP3, NDUFB4, TSPAN15, BRMS1, SNRPN, PDGFRA, KIT, EXO5, GADD45A, HSF1, TAF1D, CIRSR, ATP5MC2, ENOX2, SNX11, ZNF83, ARNT2, PC, TP53INP1, SCD5, PELI1, PAPSS1, IL13RA1, HILPDA, SUZ12, LRRC61, IQSEC2, WDR33, FXR1, LRP8, NCK1, FXYD6, USP54, SRSF12, DENND2B, NAV1, IRF1, SSPN, TNFAIP6, TEX30, CDYL2, EPDR1, CHD3, LAMP3, C12orf76, SNX14, ATP1A4, CREG1, UBC, AASDH, MYLIP, FAM174B, TLCD5, BCL2L12, RASSF4, CD84, NR3C1, RPL21, DNM1, LRRC28, NAV2, COCH, CEP63, NPPC, PCBP2, DUSP11, STAP2, INSM1, ISCU, HIKESHI, MYL5, SESN3, MOSPD2, POLR2B, SLC20A1, BTG1, LAMB1, GOLM2, EPB41L4A, NEK4, IL32, WDSUB1, SLC22A23, RARRES2, CNBP
Column: KONI_A_2294564_SM0562.xlsx-Table_top_pos_correlated_genes-Unnamed_0
Caption: Suppl Table 1.xlsx  Click here for additional data file

Paper: PMC10730137
